Paper: PMC3577886 (part 1 of 2)
Gene lists read by software from the paper's tables and supplementary files (Rummagene). Names were converted to human gene symbols, whatever the organism studied; row order is not kept.

Column: pone.0056587.s005.xlsx-24h_up_and_down_FC_1_5-Unnamed_4
Caption: >1.5-fold or repressed <0.67-fold, including those not annotated, were listed in File S1 and **File S2**  The transcripts at 24 h induced >1.5-fold or repressed <0.67-fold, including those not annotated. (XLSX)  Click here for additional data file
Genes (1835): LIMD1, PPFIBP1, CDH11, RASGRP1, MAD2L1, CCL20, ABCA5, ZRANB3, PUS10, BRCA2, REPS2, LSM5, CENPH, CHFR, ISM1, FOXO1, TGFBR2, KIFAP3, IL6R, KLF11, RIN3, GRB10, PADI2, KLF12, GNG4, PLK1, TRIML2, TP63, FAM174B, ZNF714, LRRC8C, DIRAS3, MITF, TNS2, DAAM1, THBD, LIMK1, NEIL3, HECA, CAT, GPR87, SGPL1, DZIP3, F3, PNP, STIL, BMP7, XDH, IGFL3, HAVCR2, NUF2, ATP9A, TACC3, ZNF138, GTSE1, SHLD1, ARNT2, GRAMD1A, PDK1, TIPE3, MN1, KLHL24, TMC7, FYB1, PLAT, KLF6, SMAD3, LYAR, MRGPRX3, CEP128, HOXD11, AP1S3, MYO1B, HLA-B, CTIF, CCNA2, TIAM2, DCBLD1, PLS1, TEX30, CHML, PELI1, PDP1, TROAP, EML4, INCENP, H2AC17, DGKA, BPGM, EHF, AGO4, S100A4, SLC7A2, GPX2, RAB26, GGCT, PGM2L1, MARCHF3, CSRNP1, MFSD12, LTBP2, BCAS1, SHOX2, ZYX, DNAJC3, KDM6B, DBF4, SLC39A13, LMNB1, TRIM31, TAPT1, H2BC13, FGB, MDGA1, CD82, MAP2K6, POLR2C, ITPR3, NECAB1, RBFOX2, ATP13A3, TMEM156, TREM1, FOXD1, IGFL1, NAV2, TSPAN2, CWF19L1, BMP2, MAP2K2, ELK3, CA11, FOXP1, RIPK2, GSTO1, PLOD2, CYP4A11, POLE2, SLC16A2, PPFIBP2, ZSWIM4, ACACB, PALLD, SAMD4A, HAPLN3, ADAMTS9, RHBDL2, DPYSL3, ANGPTL4, EPCAM, ETS2, UBE2S, TANC2, ALX1, CXCL8, HBEGF, C5orf34, AQP3, SLC4A4, NFKBIE, SCG5, TFAP2C, EGLN3, DNAJB9, NOTCH3, DTYMK, H4C1, CXCL2, KIF21B, OXTR, PTK7, IL12A, KCNK5, RAD51C, MAN2B1, DLGAP5, AFAP1L1, KCNH1, SOX2, EME1, IRAK2, SGK2, CLIP2, VIM, BRIP1, CAMK2D, RASSF6, MVD, JARID2, PRTFDC1, PPEF1, FNIP2, RHOV, AHR, ATP1A3, ERAP2, FSCN1, ENO2, RIBC2, AURKB, TGFBR1, GFRA2, CBLN2, COL5A1, RHOBTB3, MICAL1, LRMDA, HGD, OGFRL1, KITLG, ACO1, PTPRE, EDEM1, TPCN1, PSTPIP2, TTLL6, HEATR5A, MMD, TMEFF1, MFGE8, RNF182, TUBA4A, STXBP5, LOXL4, SSH1, GPN3, CNKSR3, CEP15, PDE7A, DEFB1, SLC7A1, H4C13, SHISAL1, PPP1R3B, DNAAF9, TFAP2A, RAD54L, CEP152, RELB, POLE3, KCNJ15, TBC1D10A, TRAF1, GALNT1, NAPEPLD, TIMP2, LRP12, ELF3, ABCG2, FARSB, H3C7, HMGN2, MCM2, BNC2, DYSF, CD59, ZNF185, ABLIM3, PTX3, CCDC146, P2RY2, GCH1, CCNF, PID1, DOCK2, MYRF, GPR161, THAP10, H2AC12, NPR3, SLC2A6, CFI, C1R, TSPAN7, SGK1, HECW1, LMCD1, CCNG2, NPTXR, SUSD6, SPTLC2, SLC7A7, PDE3B, MANSC1, TBC1D7, POLE, PLCH1, HSDL2, TTF2, RAB27B, XIAP, PHGDH, CYP1B1, GFPT2, KRT4, WDR45, PDHX, ULK1, SLC37A1, NCAPD2, LOX, GLP2R, LRP1, ZGRF1, MYLK, HJURP, ETFB, TSPAN5, CLN8, RACGAP1, MED13L, AKR1C2, SQLE, CIT, TACC2, CSF2RA, CEP170, TCIM, ZWINT, RPL27A, ADAM23, MCM4, SPTSSA, SLC19A3, CST1, STC2, KIF22, CHEK2, MEX3B, ITGB3BP, SULF2, ADAM19, LOXL2, MT1G, TARS3, MYBL1, CCND3, BIRC2, SLC29A4, MAMLD1, PTGS2, SLC6A17, FLRT2, NFIA, H3C12, BMP4, CTPS1, PRKAG2, H4C3, ABHD3, SYNDIG1, PHLDB1, SAMD9, CYP27C1, AUNIP, SLC45A4, NHS, DHRS11, TRIM9, TM4SF19, KCNG1, HUNK, IQGAP2, MRC2, TMEM165, RHOD, ADAMTS15, SLC25A11, OTUD1, TPST1, MRE11, SLC6A15, GYG2, SMOC1, ADA, CEMIP, OASL, NR2F2, NOX4, GBP2, PRKAR2B, H4C9, LRRC8D, IL3RA, SH2B3, ZNF724, RTKN2, NFYB, F2RL1, RASGEF1A, MMP9, CENPI, SMURF1, CD14, RPS6KA6, BAG2, TNIP1, MYEOV, CXCL11, AFDN, PSD3, CHRNB4, C4orf46, IRF2BPL, GALM, H2AC16, NAV1, SPX, MIS18BP1, BAMBI, TMEM106B, ASB4, NCOR2, PLAC8, MYO1D, FGF5, STRA6, INPP4B, ASRGL1, PNPLA3, SDS, MTARC1, GABARAPL1, KPNA7, IMMP1L, STARD4, B4GALT1, ASS1, ABCG1, TIMELESS, ARHGAP11B, PCDHB8, TGFBR3, MACO1, TES, RFC5, UBXN8, PPP1R14C, TLL1, MT1X, EPHX1, MYPN, PITPNC1, C5, SPC24, RTN4RL2, DOK4, CCDC18, SCNN1A, TNFRSF12A, SEMA7A, IL6, TMEM88, CUTC, PINK1, SLITRK6, VCAM1, CEP126, ATL1, SKA1, PEA15, CDH4, NKAIN4, NR4A2, IER3, PAQR5, PLXDC2, AHNAK2, PDE5A, SNRPD1, DHFR, BCO1, NIPAL1, FITM2, PDE3A, ENO3, SYNGR3, APOL1, LUZP1, TNFAIP3, GAS2L3, DIAPH3, SELENOM, PRICKLE2, KCNJ2, FLNA, SEMA3E, BHLHE40, KNL1, CNTN1, ATOSB, LPCAT2, TP53INP1, ACTBL2, DLL4, TPST2, HHIPL2, MID1, ICA1, TUFT1, SLC2A12, TTPA, AKR1B10, DUSP10, H3C10, ITIH2, NALCN, SLC38A7, SPATA17, CCDC86, MYB, TCF4, PPARG, TP53INP2, NUAK2, PCDH9, CCNB2, GREM1, CALB2, NCAPG2, ZNF485, FSTL3, TNFAIP6, HMMR, IKBKE, PMAIP1, BMF, PARD6B, HNF4A, XYLT1, OLFM2, RAB38, C3AR1, H1-2, IL23A, PARP8, CTDSP2, STX11, LARP6, IL1A, RFLNB, RIGI, SP100, NR0B1, HMGN3, SLC25A37, ITPRIPL2, HYLS1, GINS4, PCDHB2, H3C3, DEPTOR, C12orf56, DUSP16, SELENBP1, KCNE4, NAV3, CCBE1, GINS2, MED15, SLC41A2, GADD45B, RASEF, ACSL4, CD38, PXMP2, GLRX, THRB, OR52H1, BMERB1, GALNT16, ITGB6, KNSTRN, DGKD, RASSF9, EFNA3, SYT13, NAA38, CTH, H2BC14, KCTD14, NPTX1, SASS6, TBL1X, HELLS, PTHLH, SLC22A3, PARP12, RFC2, SERPINE1, LACC1, SLF1, H2BC9, ETNK2, FGD4, CAPRIN2, GBE1, DEPDC7, SLC16A12, COL27A1, AFAP1L2, CYTH1, CALML4, MFSD2A, FGF12, FEN1, CDCA7, CMTM3, DENND5A, SCML2, TIPARP, SLC25A10, ANXA4, HASPIN, SLCO5A1, HHIP, CLDN7, HOXB9, PKIB, GDPGP1, MXD1, BMAL2, SNRNP25, HTR2B, HSPA14, IL32, PPIF, HMGA2, AK5, SOX4, LTBP4, TMEM205, HTR1D, SACS, EOMES, CENPU, TAPBP, IL1R1, LMO7, SMURF2, FERMT1, SLC4A7, TMEM171, ANPEP, SMTN, AGPS, CLSTN1, RASA2, MYOCD, ANP32E, MAPRE2, CD55, THNSL1, BMPR2, TNS4, H2BC21, PLEKHH2, TIMM10, E2F1, C9orf72, SOCS3, CTSO, SLC9A7, FCHO2, IFIT3, ANO9, RAD51AP1, C18orf54, ERCC6L, KIF2C, CD302, GCNT4, KIAA1549L, BDKRB2, TSHZ3, DNAH14, TBXAS1, TUBB4B, DNAJB2, SACK1D, TGFA, CIP2A, SPOCK1, TOP2A, CNNM1, ABCD3, DDX60, CENPK, KLHL5, MAP1LC3A, CLMN, FANCD2, USF1, PDGFB, SLC2A1, ITGB3, SYNE1, CFHR1, BCL2A1, LPXN, ALDH4A1, NCALD, POLR3G, CEP20, ANLN, PRC1, NUP155, DNER, ALDOC, SPDL1, CCND1, SDC4, ANXA3, PRR5L, ELOVL7, ADORA2B, DNAH17, PTGR1, SERPINB8, GABRE, SMC4, CPLX2, FMNL3, EEPD1, FIGNL1, PTPRK, MAF, ST3GAL1, NRP2, TST, FANCM, EPHB2, GKN2, TNFRSF19, BMP1, FRMD6, KNTC1, ATAD5, MAML2, PLCE1, IRF1, NTRK3, KCNJ6, LLGL2, TMEM158, SLC22A4, SAMD9L, BTN3A3, ASPM, GSTCD, KDM7A, IFNGR2, MTFR2, DDIAS, PIR, IL4R, RFC3, ITGB8, MEIS1, STK32B, MKI67, SPARC, RASGRF2, PDK4, MCM3, BMP6, HMGB2, DENND11, PLCB4, ALDH3A1, LYST, PLXNA3, CDK5RAP2, NDRG1, TMEM45A, NT5E, S100P, HOOK3, LTBP3, HEATR3, CD99L2, SPC25, CYP51A1, STAT4, POLD3, BDH1, TESC, PLK4, SHC4, KIF14, CCDC93, BEAN1, BLM, NEK7, RBL1, HAS2, PEG10, EFHD1, FANCG, PTTG1, CA12, E2F8, SGO2, BMAL1, KCNMA1, HLA-F, BIN1, DAPK3, ANKRD22, PPARD, ASAP2, MOB3B, SSX2IP, DSC2, OTULINL, TRIM8, SGO1, OTUB2, SOD2, UCHL5, NT5C2, CITED4, NFKB1, ZBTB1, PRIM1, ZNF641, DHRS7, RDH10, VRK1, CALCOCO1, FBN1, VEGFA, GCLM, KLF7, FHOD3, CYP4F3, LRP5, TTK, INSL4, CTTNBP2NL, SLC6A14, TIPIN, KCNS3, TCEAL1, H4C2, SERPINE2, LIN7A, EFNB1, FNDC3A, MLXIP, SLC27A2, SLC40A1, MMS22L, AVPI1, LCE2D, TK1, NEXN, ARHGAP11A, YPEL2, MAP3K4, GULP1, HAT1, BSDC1, CEP78, EEA1, H2AC21, SP140L, MR1, KANK4, RAB9A, CHMP4C, ALDH3A2, SCARA5, IFIT1, INSIG1, PARPBP, SH3KBP1, NRG1, CPA4, ANK2, CHAC1, LIPH, CYP2S1, RARRES1, BIRC5, TFF1, SDCCAG8, FHL1, SSBP3, DTL, IFIH1, RHOU, MATN2, FGFR1, RHCG, SLC17A3, CENPQ, UPK3B, ST6GAL1, MALL, KIRREL3, TRAIP, POLQ, CDC42SE1, LONRF1, CAVIN2, PNRC1, STAT1, NR1H4, SULT1C2, FAM89B, CACNB3, H3C2, C1QTNF1, UCP2, LBP, SPRY1, LY6E, CEACAM1, BTN3A1, HS3ST3B1, FRMD8, VEZT, CDCP1, TGFB1I1, PRKD3, BIRC3, PNMA1, PLA2G4C, HERPUD1, MEDAG, GALNT18, APBB2, DCLRE1A, RHBDF2, ZNF737, RUNX1, GABBR1, WDR62, B3GNT5, TSPAN15, MMP24, ARHGAP26, TTPAL, ARHGAP29, MARK1, MILR1, TMEM92, DEPDC4, MAP3K8, NKX3-1, PDGFD, CRYAB, TSEN2, NR1D2, CENPA, FOXN3, GSE1, FA2H, DCLK2, PLA2R1, CYRIA, IFIT2, SLCO4A1, CACHD1, AREG, MATN3, RBP1, POLA1, DNMBP, OIP5, CEBPD, LCE3E, POPDC3, PIGF, SPDEF, RAP1GAP, PDE8B, ODAPH, SLPI, GSTM1, GOLGA7B, CPEB2, KHK, CDCA2, GMNN, ZNF558, CPS1, STAT2, MAP4K4, ACBD7, SACK1G, MYO5C, CCDC198, CERK, CDKN3, SERPINI1, FOXRED2, CDCA7L, LSS, MX1, CCNB1, NDST1, FBXO43, TMEM132A, TNRC6C, ELF4, NR4A1, XRCC2, HAUS6, ADGRG1, PTCH2, PBX1, EVI2B, USP31, ZNF431, ITPR2, TMEM87B, PACS1, HPS3, TOPBP1, CTTNBP2, DDR2, KIRREL1, SUV39H2, TYMS, SEMA3A, TPRA1, SFXN3, VDR, SUV39H1, NID2, KLB, KDSR, FGD6, EOGT, CYP4F11, ENDOD1, TNFAIP8, ROBO1, TNFRSF21, SEMA3C, MPHOSPH9, ZNF680, PDE7B, LHFPL6, CENPE, FOXM1, PVR, SLCO4C1, GLI2, FAM167A, NTN4, PAX6, PACSIN3, FAM114A1, TIMM21, SYTL5, CHAF1A, TFPI2, ARSJ, L2HGDH, H1-5, COQ3, SLC39A14, KIF20B, TC2N, ABCA3, QRSL1, PIK3AP1, PDE11A, SCFD2, USP47, AKR1C3, PER2, ISYNA1, CKAP2, GABRB2, TICRR, SELENOS, WDHD1, CHRNA3, MT2A, TMEM116, PKIA, HILPDA, MBOAT2, PDLIM7, CDH6, SYTL2, MMP1, IL11, ADAMTS12, H2AC13, PPP1R15A, ARHGAP19, KCNN4, RRS1, LIN28B, H2AC4, CCNE2, ORC3, FBXO32, MYO9B, MOSPD1, MYOF, DIS3L, MRAS, FIGN, CNNM4, GRAMD2B, ABR, TCP11L2, HNF1B, BCL2L11, DNMT3B, ERMP1, ATP8B4, MND1, STK38L, GNA12, LURAP1L, PRSS23, RFC4, DUSP4, ECT2, F2R, CCL2, MAP7D2, STK10, EFEMP1, CSRP2, TLR1, G0S2, ANKEF1, P2RY6, GCLC, ACOX2, CDCA5, SLC47A1, VCL, MT1HL1, DIXDC1, EML1, DOCK4, NCOA4, CSGALNACT2, FH, MMP2, KIF16B, TPM1, SLC27A4, GCNT1, FAM171A1, GPR156, TMEM37, PRIM2, IRF9, IGSF10, IMPA2, HSPA12A, ANTXR2, GPR176, FDPS, NIBAN2, TCF7, MAGI3, TMOD2, LIN9, FLRT3, PLEK2, RAD54B, NUSAP1, DIO2, APPL2, ARRB2, KCTD11, CKB, RFTN1, DDAH2, PIK3CD, SLC13A5, ARSI, FAM111B, HIVEP2, TMEM51, LIMK2, HYCC2, ARHGAP18, OAS1, IFI44, CDK6, TCEANC, C1QTNF6, QPCT, NCOA7, PMP22, ETV6, UXS1, SYCP2L, WDR17, MCM8, BARD1, LBH, SNX10, TNS1, NRG4, VCF2, VSTM4, PXDC1, UNC93B1, CHST6, VAV2, PITPNM1, CXCL1, ZEB2, HSPA4L, TAP1, JAG1, SLC23A1, TPBG, ARHGEF26, CYB5B, RTN4IP1, RALA, PLIN2, MSN, ADGRG2, ALPP, GALNT10, EFHD2, P2RY1, RAB3B, EGFR, SPHK1, RRM2, HKDC1, HLTF, ATAD2, UCN2, SIRPA, GPRC5B, UACA, CENPF, DEPDC1B, FAP, MMP10, ORC6, CNIH3, CAP2, SVEP1, TMEM150A, FERRY3, C1RL, KANSL3, NCAPD3, ESCO2, HMGB3, IFNGR1, KDELR3, CENPL, VSIR, TCF19, PLEKHO1, GFRA1, DRAM1, GEMIN4, PDGFRL, LHX8, SHCBP1, C6orf58, PLEKHA7, NOS1, CAMK1D, AMPD3, MRPL39, SLC8A1, FRYL, LRR1, ICAM1, EEIG2, GPR37, PRKAB2, PLAUR, ROS1, FILIP1L, ABCA12, TNFAIP2, CLDN1, ARL4D, EFR3B, TMEM154, APOL6, COL4A2, ASF1B, RNF26, KIF18B, MCM5, PLPP3, LFNG, PORCN, SLC6A12, DOCK10, ENTPD7, PXDN, HTRA1, FABP4, PHC2, CA8, SYNE2, GEM, EXOSC2, PDE12, ORC1, BUB1, DSN1, P4HA2, ST6GALNAC2, ARHGAP42, HLA-C, PSIP1, PARP9, CLIC4, CSRP1, ITPRIP, MSH2, TFPI, SLC12A2, E2F7, OXCT1, HROB, RMI1, ARHGEF28, SLFN11, NBEAL2, PDGFC, IGSF9B, ITGA5, C1S, DAPK1, APOBEC3B, EDNRA, RAD51, MRTO4, C1orf21, MMP7, SLC35F2, CDC6, KBTBD7, GAL3ST1, CDC25B, GPR160, STC1, TLN2, H2AC14, HLA-A, CCNYL1, LGR4, HLA-DMB, MCM10, UPK1B, LPAR1, CRMP1, KIF3C, PLEKHG1, RERG, SRGN, RASGRP3, ESAM, ANAPC1, ANKRD44, CDC7, TOB1, GBP3, BDKRB1, PDCD1LG2, P3H2, DPEP1, MOXD1, IFI16, NTS, CLEC4E, GJB2, FRMD5, H2AZ1, IGSF11, ARID5A, IL7R, ZHX2, ELMOD1, SQOR, EXO1, CRLF2, SIM2, CEACAM6, PTGES, JDP2, PTPRJ, GSAP, SLC43A3, KIF18A, PPP1R3C, IDO1, TM4SF4, ETS1, NIPAL4, FBXO5, TOM1, MFAP3L, MSX2, STEAP3, HSD3B7, UBE2T, CDH19, B4GALT4, MINAR1, GPC6, TMTC2, PLXNA2, MTNR1A, ITGB4, CDH2, RPP40, GPAM, STK33, APOH, CLTCL1, AGMO, GAL, CCDC138, SLFN5, OPTN, TENT5A, PMEPA1, RDM1, NRIP3, CALHM5, TDO2, DSE, RPGRIP1L, MB21D2, AURKA, OLFML3, LAMB3, GRAMD1B, PLAAT4, ZFP36, ZC3H12C, CHRNA9, FLOT1, CREB3L3, BLOC1S2, IL31RA, HTRA3, FOXRED1, CHST11, CXCL16, SERPINA3, FGA, CD274, DUT, WDR76, ASPHD2, LIPG, ARRB1, MSC, PLSCR3, SUCNR1, PYGL, TIMP3, EFNA1, MUC1, BAAT, SSRP1, CHD9, MLKL, CLSPN, MMACHC, RASL11A, RNASEH2A, RAI14, SKIL, NDC80, OLR1, LRCH1, XRCC3, ANXA13, B2M, COL12A1, NEK2, SNAI1, ABL1, GINS1, ALKBH8, WWC2, GK, PRDM1, ZNF215, SLC20A1, CFH, HYCC1, CD24, SORCS2, THBS1, ACSL1, MTSS2, MAML3, CHAC2, TNFRSF9, CHST3, CSF1, CCDC80, DRAXIN, DOLPP1, TIMP4, MTBP, LSM3, IVNS1ABP, TM4SF18, SYT11, SMC2, CXCL5, MORC4, ANKLE2, KCTD6, PTPRF, NUAK1, GALNT12, SERPINB9, NIBAN1, SERPINB1, TRIM16, NAT10, TRNP1, CDKN1A, CABLES1, BMPER, ACP2, IGFBP1, GCNT2, PCDHB6, ELMO1, KIF23, MREG, KIFC1, RNF122, ATP6V0D2, SLC9B2, CFLAR, COL5A2, P4HA1, SESN3, NID1, GNPTAB, INO80C, H4C4, DRD1, EBI3, PSMB9, GRB14, PIMREG, OSMR, GPNMB, KIF15, PARP14, TSPAN18, RBMS3, GGT5, KIF11, R3HDML, IFITM2, EXOC6, ZNF365, NUP107, VSTM1, COL4A1, RRM1, NUP62CL, POLA2, KIF4A, CTSS, CTSV, FCRLA, LRRN2, LIMS1, ABCC2, NPY1R, C3orf52, CDH17, SYNC, DSCC1, MPV17L, SPINK1, CDC25A, CCN2, ASB9, SLN, SAV1, PDGFRA, STX1A, NAMPT, FAM177A1, CORO2B, ZNF774, MTSS1, CA9, RBP4, CDCA8, CES1, TDP1, DSG2, PIK3IP1, RAD18, UGT2B7, CDC42EP2, NCR3LG1, JUNB, H1-3, KLHL21, SHMT1, ATP13A2, POPDC1, MYBL2, CYB5A, SFRP4, SLC49A4, CXCL10, NFKBIA, DENND2B, SUSD2, RIPOR1, THSD7A, GABBR2, TINCR, HHLA2, TRAF3, MCM6, CREB3L1, YPEL3, SMAD7, ABHD2, NFKB2, NCAPH, RAET1E, SLC36A1, JAK1, LAMC2, LHFPL2, RNFT2, NGEF, C4BPA, DBF4B, NUP35, FPR1, ABTB2, H3C11, CLDN4, MELK, STAT5A, FAM43A, WIPI1, NDC1, TSPYL2, CCL5, KIF5A, VCAN, TM4SF20, GATA6, MCU, C2CD5, CYP4F12, CCN1, PLA2G4A, DDX60L, EDIL3, MCL1, STOM, ENPP1, NCF2, ARHGAP10, CCDC34, ELOVL6, SGPP2, PSAT1, ABCA1, PDE1C, UBE2C, IL33, DBP, HSD17B6, CRTAC1, TPX2, ITGA2, AR, GPR141, PBK, TOR3A, GDF15, COL1A1, EYA4, ACSS2, SLC25A33, FANCB, CDCA3, SPSB1, PALM2AKAP2, ANKRD30A, LMO1, LRRC15, CYLD, P4HA3, NEBL, DACT1, DNA2, IFFO2, CDH1, TRIO, GEN1, NOTCH2, PTPN21, KIAA0040, CA2, FGL1, FAM171A2, DEPDC1, C3, POP5, LCE3D, FANK1, H2BC3, EIF4E3, TRPA1, SOCS2, TMEM52B, WIPF1, APOD, HS6ST1, RPL39L, JUN, SLC46A3, RFWD3, INHBA, PLPP4, RND1, H3C1, OCIAD2, CTNNAL1, CDC20, CEP55, ROPN1L, EHD1, MFHAS1, BTN2A2, SLC39A8, SOWAHC, CHAF1B, ST8SIA4, TUBG1, EREG, PRRG4, CLCN6, ITGAV, GDPD3, MARCHF2, PODXL, TPD52L1, CRLF1, FGG, SLC16A6, SRPX2, IFI6, IL1B, AGR2, MANBA, FAM13A, MARCHF4, ESPL1, ST3GAL4, PANX1, PPP1R13L, IFNE, ADGRL1, INAVA, ARL13A, SEMA4B, CPAP, GRHL3, PXN, MICAL2, ITGA11, FURIN, RNF19B, TMEM140, ASPH, PGM3, SLIT3, BRCA1, CERCAM, CSGALNACT1, HOXD10, FERMT2, NCKAP5, MNS1, RNF24, TBC1D31, TP53I3, SLC26A2, ECE1, NFE2L3, DDIT4L, LUM, ALOX5AP, SH3PXD2B, ID2, S100A16, CTSL, LGSN, ELL2, CP, GLIPR2, ALPK2, ITSN2, TLR3, POR, SCG2, VAV3, PPP1R18, VGLL3, UBA6, PLEKHA2, FOXA1, PPIH, KIF24, PIEZO1, ADGRF5

Column: pone.0056587.s005.xlsx-24h_control_vs_TGF-beta-Unnamed_2
Genes (867): MFSD12, TSPAN15, PTGES, SERPINI1, CNTN1, ANKLE2, KDM6B, KANK4, TNS1, DSC2, CDH6, NIBAN2, BDKRB1, SULF2, PCDH9, GPX2, FRMD6, TNFAIP6, ABR, SLC2A1, TLN2, PPFIBP2, BMP4, IFITM2, STOM, PVR, ROS1, RPL27A, ABLIM3, ADORA2B, SCG2, EXOC6, SLC35F2, HOOK3, TLR3, AFAP1L2, TMEM37, SFXN3, AGPS, RNF182, CYP4F12, MACO1, SLC27A4, TIMP3, TRIM16, TNFAIP2, MANSC1, SELENBP1, ITGB6, SERPINE2, NT5C2, JARID2, CAMK2D, TP53INP1, C5, SLC25A37, APOL6, MAMLD1, TIMP2, CXCL16, ELOVL6, AGR2, SLC26A2, KITLG, KCNJ15, ATP1A3, KIRREL1, TM4SF18, FYB1, PRKAB2, SMAD3, ASPHD2, KCNJ2, LHFPL6, NT5E, MMP10, MSC, CEP170, LPCAT2, DIXDC1, GRHL3, PLAUR, IGFBP1, FLRT3, TSHZ3, DGKA, NGEF, HOXD10, GALNT16, VAV2, PCDHB2, PXN, LYST, VIM, ANKRD22, CA9, CA11, NFKBIA, SAMD9, C3, RAB26, LIMK1, KDM7A, DSE, FAP, MMD, SLC7A2, KLHL24, SPDL1, PLAT, MMP1, TIAM2, CDH11, USP47, SYNC, NR1D2, CXCL2, GALNT1, UPK3B, BMAL2, PIK3AP1, DDIT4L, DOCK2, ADGRG1, STEAP3, WIPF1, SPARC, SHLD1, CST1, PDE11A, KIAA0040, TSPAN2, P3H2, FGF5, RNFT2, SH3KBP1, SLCO4A1, LIN7A, UGT2B7, SLC45A4, TMEM205, EOMES, MALL, SLC12A2, ANXA13, ST8SIA4, ADGRG2, CALB2, TMEM88, EVI2B, TARS3, NR0B1, RERG, CAMK1D, CEACAM1, FRYL, AKR1B10, BCL2L11, HPS3, NTN4, PDE7B, CFHR1, PLA2G4A, TRPA1, ARHGAP18, CTTNBP2, CDH19, AMPD3, RASA2, NEK7, CYP1B1, UACA, AP1S3, TMEM106B, GPR87, OLFML3, KANSL3, STK32B, SERPINB9, IFNE, SOCS3, MRAS, P2RY2, TMEM92, ITGB4, DDX60L, HMGB3, DGKD, HOXD11, KCNMA1, LTBP4, ASAP2, EGFR, GPR37, ELMO1, TNS2, SDC4, CHST3, DLL4, BDKRB2, CNKSR3, ZNF558, NHS, ITGA11, TIPARP, EHF, AHNAK2, MBOAT2, LRRC8D, LIMD1, ABHD2, CCNYL1, MLXIP, CLN8, CLMN, SLIT3, SAMD4A, ELMOD1, FAM167A, CALHM5, SYNDIG1, CEBPD, TCF7, NAPEPLD, MYOCD, PINK1, EFNA1, SCNN1A, MATN3, ABCG2, OXCT1, PTPRK, LBH, EML4, MDGA1, PDGFB, SEMA3E, ACP2, CTPS1, RTN4RL2, FSCN1, RASL11A, BMP6, PLXNA3, DEFB1, XYLT1, PLEKHA7, RUNX1, RFLNB, CCDC80, ANKRD44, TOM1, FOXP1, CCN1, RASGRP1, TBXAS1, GPC6, NBEAL2, ARSI, LGSN, DACT1, SLC39A13, INAVA, GAL, NEIL3, PLXDC2, LOXL4, BEAN1, CTH, NUAK2, SLC22A4, SPX, NID2, P4HA2, PODXL, RBMS3, SLFN11, FAM43A, LRCH1, IFIT3, PRICKLE2, PSMB9, ZNF737, PRKAR2B, ALOX5AP, GPR141, ALDH3A1, TM4SF20, PPP1R18, PCDHB8, AGO4, MYB, CMTM3, CSRNP1, P4HA3, VCAM1, HGD, NPTX1, INO80C, CXCL5, DAAM1, FSTL3, SOWAHC, REPS2, FITM2, ALKBH8, ANGPTL4, KCNG1, TRIO, APBB2, ANKEF1, SPRY1, CFH, DOK4, ITGB8, NAV1, COL4A1, MAGI3, TACC2, PID1, TES, VGLL3, CD302, EDIL3, NPTXR, QPCT, PCDHB6, PTPRE, PRDM1, NKAIN4, PLIN2, SERPINE1, THSD7A, TMOD2, JUN, TCEAL1, DYSF, LMCD1, DNMT3B, GFPT2, TMTC2, GREM1, MOB3B, PIK3IP1, NAMPT, LOX, SLC36A1, INPP4B, CDC42SE1, GALNT10, LMO7, IL6, TUBA4A, SKIL, PPEF1, MT1X, BDH1, CNNM4, CD14, PITPNC1, GDF15, CHAC1, VDR, ITIH2, SMAD7, ACOX2, PGM2L1, TSPAN5, TANC2, PKIB, C4BPA, FGD4, MFGE8, KCTD11, YPEL2, SNAI1, DNAAF9, NRG1, RAB27B, IL11, ARHGAP26, DIO2, ATP13A2, SLC4A4, TFPI, CYRIA, SLC43A3, ECE1, STRA6, HS6ST1, LBP, NEBL, CAVIN2, SCG5, OAS1, CLTCL1, CACHD1, MICAL2, FERMT1, PLEK2, MFAP3L, ADAMTS15, AGMO, ELK3, OTULINL, LMO1, MB21D2, GRB10, DOCK10, PLS1, SPDEF, TPM1, SEMA7A, DEPDC1, ATP13A3, CP, ELF4, TFAP2A, HTRA1, SQOR, PACS1, CYP27C1, TM4SF4, COL4A2, TBL1X, CSGALNACT1, KLF11, CORO2B, POPDC1, LRRC8C, FANK1, ETS2, CTIF, SLC22A3, SLC40A1, EEPD1, TDO2, USP31, BMP1, PLSCR3, FERMT2, ENTPD7, RASGEF1A, MYO1D, ANTXR2, SDS, PDE8B, FOXD1, KRT4, NRG4, BMF, PLA2R1, GEM, MINAR1, GCLC, NTS, FLNA, KLF12, GRB14, STK38L, TGFBR3, RBP1, DBP, HILPDA, SLN, IVNS1ABP, CRLF1, APOH, CHST11, DCBLD1, KLB, ESAM, RHOD, TSPAN18, KCNH1, CHRNA9, IL7R, ZFP36, THBD, FAM89B, EEIG2, MN1, RAI14, NUAK1, SYNE1, JAG1, PHLDB1, NPY1R, BLOC1S2, CYB5A, ITPR3, CTSL, SGK1, STC1, TNFRSF12A, RASGRF2, GSAP, FGG, SUCNR1, IL4R, TRIM31, DPYSL3, B3GNT5, CDH17, SORCS2, TPST1, CAPRIN2, GADD45B, LTBP3, SEMA3A, BCO1, FGFR1, CYP4F11, ITGB3, ARRB2, GABBR2, PRR5L, IGFL3, NDST1, MICAL1, HTR1D, DOCK4, MRC2, HEATR5A, SSBP3, PDGFRL, KCNS3, ITPR2, SIRPA, GALM, EFHD2, PTGR1, ZNF365, PELI1, TST, SLPI, MATN2, EFHD1, KIF5A, VEGFA, HNF4A, MYO5C, HNF1B, SOX2, CHD9, DCLK2, TCF4, GALNT18, BMAL1, FRMD5, HYCC2, DNMBP, DEPDC4, PPP1R3C, PTK7, R3HDML, COL5A2, EIF4E3, RBFOX2, DSG2, TNFRSF19, RHOU, SLC6A15, SPHK1, SERPINB1, GULP1, BIRC3, ITGA2, MAML2, STAT4, COL5A1, CSF1, TP53I3, CYP4F3, LCE3D, ASB4, DNAH14, GLI2, CABLES1, KDELR3, AVPI1, MT1G, RARRES1, C3orf52, KIF16B, NRP2, GABARAPL1, OLFM2, LAMC2, KCTD6, ANPEP, SCARA5, DENND2B, ARHGAP10, EOGT, EYA4, NCOA7, PTGS2, RBP4, MEDAG, SLC2A12, GNA12, LHX8, PRRG4, PDK4, GCNT2, ZNF185, RAET1E, SH2B3, ALPK2, STK33, CPA4, SLC8A1, EML1, PYGL, AHR, TPCN1, HEATR3, EPHB2, SHISAL1, EPHX1, PEA15, RASGRP3, TGFBR2, RHCG, TC2N, VCAN, RHOV, PPP1R13L, TAPT1, CHRNA3, CRLF2, PMEPA1, AQP3, MEX3B, SHC4, CA8, SYT13, FNIP2, H2AC13, NCOR2, BCAS1, FBXO32, KLF6, HIVEP2, SLC6A17, NEXN, PLAAT4, SLC4A7, TMC7, SPTSSA, IRAK2, ABTB2, PRKAG2, ACTBL2, PALLD, TNFRSF21, OXTR, SLC23A1, TOB1, GLIPR2, RASSF9, ADAM19, HSD17B6, MAP2K6, FHOD3, SPTLC2, NAV2, RND1, EFR3B, STXBP5, TENT5A, EGLN3, CFI, SLC7A1, IQGAP2, AKR1C3, ECT2, CYB5B, FURIN, RAB3B, TIMP4, PITPNM1, NTRK3, FGA, MSX2, TNFAIP8, PDGFC, COL1A1, NALCN, THBS1, CD59, GBE1, THRB, PLCB4, FLRT2, HLA-DMB, ULK1, TRIM9, PMP22, PPARD, TTPAL, SLITRK6, KIRREL3, MPV17L, FGL1, RHOBTB3, NOTCH3, GNG4, ITGA5, PER2, SULT1C2, VAV3, ETNK2, HBEGF, FAM171A2, SEMA3C, IL1A, NIPAL4, SIM2, ATOSB, INSL4, TESC, PLPP4, MAML3, OLR1, EEA1, OTUB2, MOSPD1, BNC2, CDC25B, IFIT1, CRMP1, SGK2, GALNT12, CDH2, GLP2R, H2AC14, MYO9B, ZYX, LRP1, FCRLA, GCLM, AREG, TFAP2C, F2RL1, MCL1, ROPN1L, CERK, ADAMTS9, CITED4, CEACAM6, PDGFD, PTHLH, SLC16A12, JUNB, SLC17A3, HAPLN3, VSTM4, C1S, PDLIM7, PTCH2, UCN2, ELF3, KCNJ6, CPS1, SACS, RAB38, TGFB1I1, NCF2, TGFBR1, MFSD2A, LFNG, BMPR2, KCNN4, ERMP1, CD274, KLF7, PAX6, TPD52L1, NID1, SLC16A6, APOL1, ARSJ, CDK6, CLSTN1, RIPOR1, GCNT1, CCN2, KIAA1549L, ABCD3, PANX1, GPAM, DEPDC7, VCL, CCBE1, HMGA2, NR1H4, SMTN, LOXL2, CERCAM, LRRN2, CD38, LURAP1L, FA2H, ADA, EREG, CDH1, HS3ST3B1, STAT1, RDH10, RTKN2, SMURF2, LIMK2, GRAMD1B, MED15, SLC27A2, SUSD2, ARRB1, CHRNB4, HHLA2, FGB, F2R, MMP2, CHST6, PTPRF, SLCO5A1, INHBA, PXDN, PLCH1, CA12, FOXRED2, GLRX, ARL4D, TSPAN7, KIF3C, TMEFF1, IL31RA, LIMS1, MEIS1, CDH4, ABCC2, PLEKHH2, LAMB3, CRYAB, HTR2B, TUFT1, SPOCK1, ITGAV, SPSB1, ENO3, DUSP4, CD99L2, PTPN21, PORCN, SYT11, PEG10, PXDC1, TMEM171, ALPP, HECA, LTBP2, SLC9A7, ODAPH, PAQR5, MARCHF4, GGT5

Column: pone.0056587.s005.xlsx-24h_control_vs_TNF-alpha-Unnamed_2
Genes (428): QPCT, RASGRF2, JUNB, CCDC80, FGD6, TRIM8, MLKL, CD38, ITPR3, SQOR, CALHM5, GDPGP1, FGL1, RASA2, CLIC4, DDX60L, STARD4, HLA-C, TNFAIP3, NAV2, IL11, HLA-A, SGPP2, PDE3A, STAT5A, LHFPL6, HAPLN3, HLA-DMB, HMGA2, CFLAR, ABTB2, APOL6, CD24, CXCL11, ST6GALNAC2, APOH, MAMLD1, SLFN5, ANGPTL4, LAMC2, TNIP1, PARP14, TMEM132A, MREG, BMERB1, CYP4A11, CXCL8, CRLF2, ANO9, SRGN, SAMD9, CREB3L3, TRIML2, CA8, DUSP16, RAP1GAP, PTGES, CDH4, PODXL, AREG, HLA-F, SERPINB8, IFIT3, SLN, PDGFRA, ATP9A, TPRA1, PTGS2, CYLD, IL1B, SYCP2L, C3, TRAF3, FGG, HSD3B7, NCR3LG1, RNF182, GKN2, CDH17, FBN1, CXCL1, CTSO, TNFRSF9, SERPINE1, GRAMD2B, PARP9, MARCHF3, OAS1, YPEL2, CSF2RA, STAT2, MRGPRX3, NTS, ITGA5, MMP1, SELENOM, LBP, CLEC4E, ANXA3, ARNT2, SLC9B2, EHF, PARP8, LRMDA, ICA1, CCDC146, RASGRP1, TRPA1, IFIH1, PDK1, MTSS1, PIK3IP1, RAB27B, ADAM19, NFKB1, FA2H, ARHGAP42, TMEM140, DRAM1, IRAK2, CDCP1, SAV1, GPR176, PPP1R15A, SLC6A12, BAAT, B3GNT5, RIGI, GCH1, P2RY2, MOXD1, BCL2A1, CD82, SLC37A1, TESC, PCDH9, ARL13A, IL31RA, SLC6A15, CFHR1, PCDHB6, TFPI2, PDE5A, GFRA2, WIPI1, MX1, TP63, DOK4, SDS, ETS1, IKBKE, OLFML3, DDX60, DNAH17, MR1, ABCG2, SEMA4B, DNAJB9, SUSD6, F3, ATP6V0D2, BCAS1, IFIT2, STC1, TPD52L1, JUN, ALDOC, KDM7A, TNFRSF19, STX11, ACSS2, VDR, FBXO32, SEMA3E, TMEM45A, CCL20, GBP3, FNDC3A, ITGA2, KLHL24, P4HA2, EVI2B, PLIN2, ZC3H12C, DSE, GFRA1, INHBA, SYNGR3, ABCA1, OASL, MVD, RERG, SAMD9L, ISM1, OLR1, MUC1, VCAM1, GJB2, FHOD3, ABCA12, INSIG1, GPR160, HAVCR2, PSMB9, SH2B3, GRB10, ADAM23, C3AR1, NR4A2, HKDC1, GABARAPL1, BIRC3, HGD, ZNF774, NOS1, TNFAIP8, IL1A, RAI14, ACO1, RARRES1, H2BC21, VAV3, CXCL5, CYP2S1, RNF19B, ABLIM3, IFIT1, TMEM171, NFE2L3, CTSS, TRIM31, TMEM156, GFPT2, ABCA5, ACSL4, AGR2, ICAM1, PLA2G4C, NAV3, GPRC5B, HOXD10, CEMIP, NDRG1, ARRB1, HYCC1, TCP11L2, SYTL5, IFI6, CLCN6, EBI3, C1R, SFRP4, ELOVL7, ADGRF5, RASEF, SCNN1A, CCL5, NFKBIA, NFKB2, CD55, TM4SF4, SAMD4A, TAPBP, SLC16A2, PALM2AKAP2, SPDEF, NKAIN4, IRF1, CFH, DCBLD1, C1S, UXS1, P4HA1, ROS1, CCNG2, ITPR2, SERPINI1, TPBG, IL32, C1QTNF1, SERPINA3, KIRREL3, SP140L, SLC16A6, TNFAIP6, CXCL10, RASGRP3, SPOCK1, LAMB3, AMPD3, SLC12A2, MYO1D, GPR141, C1RL, KCNMA1, BTN3A1, GSAP, GCNT4, RHBDF2, TM4SF19, LRP12, LUM, DNER, CFI, PLAT, CCBE1, SDC4, IFNGR1, PARP12, SLC7A7, KCNE4, TDO2, DLL4, IRF9, IL23A, SOCS2, RND1, DRD1, RAB9A, PDP1, ACACB, CCL2, PLPP3, CLDN1, IDO1, ST8SIA4, SMOC1, IFI44, SCG5, FPR1, ANKRD22, SLC2A6, MARCHF4, BMPER, FGB, IL6, ERAP2, ITGB8, ITGB3, IL3RA, SLC25A37, BDKRB2, GBP2, ARHGEF28, SYNC, EFNA1, OPTN, EREG, SLCO4C1, DOCK4, FRMD6, EPCAM, SSH1, PLEK2, SLC46A3, CSGALNACT2, TLL1, CXCL2, NID1, CHAC1, LPXN, NFKBIE, EFNA3, SNX10, DNAH14, HBEGF, PTX3, COL4A2, SLC39A8, ANTXR2, BMP6, APOD, ZEB2, KLF11, ASS1, C5, PADI2, DIO2, NECAB1, SLC22A4, COL12A1, TCIM, RFTN1, TC2N, SLC8A1, IFI16, CAPRIN2, ZNF641, RHCG, MMP7, BTN3A3, PID1, AKR1B10, ENO2, TFF1, APOL1, IGSF9B, SOD2, SNAI1, ST3GAL4, HLA-B, COL4A1, ROBO1, NT5E, EFHD2, LSS, ST3GAL1, PLCE1, MAP2K2, TAP1, PPFIBP1, SLC6A14, PSTPIP2, FGF5, MSC, CDH19, PLAUR, INSL4, TNFAIP2, RELB, BMAL2, IGFBP1, FDPS, B2M, STC2, PMEPA1, SLPI, SERPINE2
